Source: Rummagene, which extracts columns of genes from supplementary tables. Genes are given as human symbols even where the study used another organism, and not in the table's order.

Genes (350): GABRR1, NXNL1, CAPG, HLF, PLPP2, RNF213, PPT1, TESK1, CEP131, PCDH15, CTSC, SYNPO2L, CERS2, DDC, DAB2, RSAD2, ADCYAP1R1, PLTP, GNS, EEPD1, CDO1, SYT2, ITPRID2, PITPNC1, PZP, PRKACB, LARGE1, SLC16A1, STAT3, GAS6, PRICKLE2, NUP210, DCHS2, NPY2R, CCDC88C, CCND2, CYP27C1, CIART, TWSG1, ZNF317, WBP2, ARPP21, ENTPD1, H1-0, RNF182, MOV10, FBXO42, ABLIM3, TENT5A, SYTL2, KCNIP2, SLC31A2, SACS, SYNGR1, REEP5, C1GALT1, RGMB, CACFD1, MANEAL, RANBP10, PAFAH1B2, P2RY2, MOB3A, ERC2, RBM38, PLCH2, UBAP1L, PPP1R12B, DSP, PACC1, CRLF1, RLBP1, ID2, MALRD1, CHST5, IFI44L, RAB24, BGN, SLC67A2, ABCC1, ABI3BP, SCAP, DIO3, FBXW4, PDLIM7, CCDC28A, MARF1, AIF1, ASPHD1, SALL3, CSRP2, ATP2A1, EPYC, USP54, FBXW9, MED4, CAB39L, L3MBTL1, INPP5J, ERN1, STAT1, RPE65, TENT5B, GPR37, TTC28, KIF1C, TNFRSF19, ST3GAL2, CD9, SBSPON, KRT8, PARP12, ABCG4, PRPH, SCO2, LRAT, SLC12A2, PPP1R3C, ABAT, NHERF2, NINJ1, OCA2, PPCS, SACK1D, MCMBP, ZFP36L1, TSG101, DCT, CRLF3, NIN, TCEA2, SETD6, SPSB3, PTPRN, ZNFX1, SLC30A6, NECAP2, ZER1, EFNA1, RABGGTB, NFKB2, RD3, GABARAPL2, PLEKHG3, RASAL2, CDR2L, SLC25A30, ERGIC1, FST, ANKRA2, CEBPD, ABCC5, LRRC75B, IGF2BP3, DDX17, VPS52, PRDM16, SNCG, ABHD2, COL1A2, HES1, RBP3, TRIM25, NRP2, PIP4K2C, RAD51D, VAT1L, RBP1, AANAT, HEPACAM, FBXO46, COL23A1, RCBTB1, KCNK1, FAIM2, P3H2, TYR, TMOD4, RHOG, RECQL, RBM47, SLC5A8, MFRP, ETV6, VIL1, IGF2BP1, IFIH1, NBL1, RBP4, MSN, PFKP, INS, RHBDD3, KRT18, RDH16, SQSTM1, LOXL1, IFFO2, SH3GLB2, BAIAP3, RIN2, IFI27L1, ITGB5, PTPRC, PMP22, GABRB1, CSF1R, SNX16, IRF4, BMAL1, DGAT2, COL1A1, CLOCK, SEPTIN7, PTGS2, SLC22A6, HSPB1, LMO1, PPM1E, CLU, GRB10, TSC22D3, ALDH3A1, PPEF2, POLM, CTSD, SSBP2, OPN1LW, FOSB, GYG1, SNCA, CYGB, BLNK, DNAI1, FABP7, CCK, H1-4, GSN, CRIP1, SAPCD2, EGFR, GABRA3, COLQ, H1-5, MEX3A, ERF, MAP4K2, RASSF8, PDK2, MTMR1, GUCA1B, DUS2, ANXA5, NEURL1, HTRA1, NID2, ZNF503, CYP3A4, ALDOC, PKIG, PLPP3, CHL1, GNG13, FCHO1, PLA2G7, NEMP1, UBE3A, HCK, NACC2, RNF19B, YPEL1, CUL9, TM6SF2, STK38, PCDHGA12, ABI1, CCDC88B, BDNF, LINGO1, ADCY8, HELZ2, CACNA1B, NHSL2, PPAT, SLC10A1, TTC27, TP53INP2, NTN4, CHP2, LCP1, ARAF, PDCL3, RHEB, CRABP2, STAT6, NPAS2, SLC24A5, PDLIM2, SERINC3, AR, OGN, MYO1C, IPPK, NFASC, CPAMD8, STK33, ABI2, TGFB3, DHX58, RASSF7, SLC12A4, SLC27A6, USE1, TYRP1, EIF4E3, DHRSX, NDRG1, PNPLA2, AQP1, SHROOM2, ANXA2, TATDN1, NFILZ, PRELP, KCNK3, PDZRN4, GAS1, MYL9, GATM, CYP24A1, GLCCI1, PANX1, ENOX1, CITED1, HENMT1, ANTXR2, IQGAP1, GPSM1, GTF2A2, SPATA20, CPLX4, PLP1, H2BC7, GRM2, MINPP1, GRK1, TMEM47, EML3, SLC7A11, MYRIP
Column: ACEL-23-e14192-s005.xlsx-edgeR_killi-BLAST_human_name

Genes (384): ETV6, RASSF7, TSC22D3, RNF213, DHRSX, HENMT1, PNPLA2, C4B, DIO3, H1-5, SLC30A6, IFNAR1, CACNA1B, NRP2, HLF, IGF2BP1, HSPB6, MALRD1, CDO1, IPPK, TSC1, PCDHGA12, PTPRC, SALL3, CRLF1, APOE, RBP1, ENOX1, AR, ERC2, FCHO1, BMAL1, TENT5A, BGN, MED4, GABRB1, ADCY8, CXCL12, CLU, RGR, MAGIX, CEP131, TYRP1, STAT1, ANXA2, CLOCK, EIF4E3, PPP1R3C, NINJ1, CCDC88B, CRLF3, CD74, POLM, PDLIM7, SACK1D, VIL1, ZFP36L1, RBM47, SNX16, SAPCD2, ANXA5, PDLIM2, PKIG, KCNK1, DGAT2, CCK, PPAT, IFIH1, CCNP, CUL9, SPSB3, MOB3A, AANAT, DCHS2, CHAC1, RCBTB1, IQGAP1, TYR, ZNF317, TGFB3, TCEA2, DAB2, CAB39L, TMEM47, COL23A1, DSP, GAS1, CACFD1, ABI3BP, VPS52, PFKP, INS, PLPP2, ZNF503, WBP2, SLC27A6, NECAP2, CRIP1, PAFAH1B2, MYL9, CCDC28A, CA12, PLEKHG3, TNFRSF19, SEPTIN7, CIART, HDAC11, DCT, FBXO46, COL1A1, PPM1E, SLC25A30, PZP, GRM2, CITED1, AIF1, ID2, SYTL2, MSN, RLBP1, SYNGR1, RABGGTB, MFRP, MEX3A, RHOG, CAPG, CERS2, GUCA1B, F11R, ABCG4, GLTPD2, CCDC88C, ABCC5, DUS2, TENT5B, PLCH2, BAIAP3, PRPH, H1-0, B2M, ANKRA2, HLA-DPB1, PACC1, HSPB1, KRT8, GTF2A2, SLC7A11, SLC22A6, GRB10, RBP4, PPEF2, SYNPO2L, NIN, PIP4K2C, RBP3, LINGO1, PDK2, IFFO2, DNAI1, GYG1, ITGB5, GABRA3, BLNK, TP53INP2, ALDOC, ZNFX1, PROS1, NXNL1, RBM38, PMP22, IRF4, UBE3A, OGN, IFI27L1, SLC16A1, HEPACAM, CHL1, MYRIP, STK33, GLCCI1, ERN1, LOXL1, PLTP, IFI44L, SLC12A2, PTPRN, HES1, MANEAL, CHST5, H1-4, GNS, ANTXR2, SYT2, NEURL1, NID2, LMO1, NHERF2, SNCA, NBL1, PTGS2, SLC10A1, RSAD2, TATDN1, SERINC3, SLC31A2, SLC5A8, ERF, CNFN, BDNF, NACC2, PDCL3, EPYC, RHEB, ALDH3A1, SELENOP, NEMP1, COL1A2, HPS4, SLC67A2, LRAT, GABRR1, EEPD1, UBXN11, GRK1, CCDC181, ABCC1, PLP2, NFILZ, SCAP, DDC, SPATA20, RECQL, SHROOM2, H2BC7, HELZ2, SLC24A5, PPCS, SSBP2, MINPP1, ERGIC1, LRRC75B, EFNA1, CYP24A1, CSRP2, ABAT, C1GALT1, FBXO42, GABARAPL2, FST, RIN2, GATM, LCP1, CD9, EML3, NPAS2, TM6SF2, NTN4, ASPHD1, NFASC, PRELP, PRKACB, CEBPD, CSF1R, SCO2, PLP1, FAIM2, MOV10, HCK, ARAF, PITPNC1, LEFTY2, GPR37, SLC12A4, STAT6, FBXW9, UBAP1L, RPE65, CPAMD8, PDZRN4, ST3GAL2, DDX17, CTSC, SBSPON, STK38, CHP2, RHBDD3, ABHD2, TSG101, MARF1, KRT18, CDR2L, HTRA1, RAD51D, NFKB2, L3MBTL1, PRDM16, RAB24, FOSB, CYP27C1, PROCA1, OPTN, GPSM1, RGMB, PMEL, CCND2, FBXW4, RSPO4, RNF182, RD3, SQSTM1, PTTG1IP, GNG13, AQP1, DHX58, ARPP21, IGF2BP3, TRIM25, SNCG, ITPRID2, PLA2G7, CTSD, VAT1L, ZER1, ABLIM3, RASAL2, RNF19B, ANKRD22, RANBP10, NHSL2, MTMR1, ABI2, RDH16, TMEM72, SETD6, PLPP3, RASSF8, CPLX4, KCNIP2, LARGE1, PPP1R12B, NPY2R, PCDH15, MYO1C, P2RY2, YPEL1, SH3GLB2, USP54, PANX1, USE1, NDRG1, P3H2, TTC27, OPN1LW, CYGB, CYP3A4, PRICKLE2, COLQ, TMOD4, FABP7, STRA6, ATP2A1, TESK1, STAT3, KCNK3, ZP3, KIF1C, AP2A1, GSN, INPP5J, ABI1, RP1L1, CRABP2, SACS, EGFR, REEP5, ENTPD1, ADCYAP1R1, OCA2, MCMBP, MAP4K2, NUP210, TWSG1, PPT1, TTC28
Column: ACEL-23-e14192-s005.xlsx-edgeR_killi-consensus_gene_name

Genes (191): RPS7, GNG8, CLUL1, RPS4X, SREBF1, GUCA1A, RPL32, CLU, ITM2A, COX7B2, MAF1, RPL22L1, RPL13A, SCG3, ZBTB4, RD3, LAPTM4B, CANX, ATP5MG, CTDSP2, NPAS2, SLC3A2, MOB4, FTL, NSG2, EIF5, CASZ1, YBX1, DDAH2, FKBP5, RPS26, SUN5, RPS3A, GMIP, PNRC2, NDUFA2, RPL18, DCAF12, RPL23, PTS, ITGB2, RPL31, ATP5PD, LBH, HSPB6, RPS6, COX6A1, RPLP2, ANKS1B, RHO, KCNB2, RPL39, RPL9, RPL21, RPL26, RPL8, FOSL2, RPS12, RPL24, SIK1, LIMA1, FDFT1, MICOS10, GCH1, RPL35A, TMEM147, RPS20, LRTM2, NECAB2, JADE2, REEP6, RPS18, RPS16, RPL36, ZSWIM5, RPL23A, ACSL6, MKNK2, RPS28, RGS9BP, ZNHIT3, ACACA, RPLP1, RPS2, SLIRP, SEC14L3, SNRPG, NDUFA13, MYO3A, RPL35, LDHA, CLCN3, RPS21, RPL27A, RPS17, PLEKHB1, SLC38A10, RPL11, SREBF2, RIMKLA, UBA52, PPT2, CDCP2, FYB1, CA2, NDUFS5, SPHKAP, FABP3, LAMP1, RPL17, CDKN1A, FOXO3B, COX8A, RPS27A, RPL7A, TUBA1C, RPS15A, RPL6, SLC25A6, CS, RPL4, NR4A3, CRX, SERINC1, RPL37, RPL18A, HMGA1, HSPA1A, RPS25, ARG2, NDUFC2, ATP5PF, RACK1, PDE8B, RPS19, GAMT, COXFA4, GUCA1B, ADPRHL1, STK40, ABI3BP, RPS3, RPL34, DGKD, RPS13, PRRT3, WBP2, RPS23, COX4I1, H1-0, GAREM2, RPL12, RPS6KA2, HUNK, RPL28, RPL7, AHCYL2, P4HA2, RPS24, RPL27, TSC22D3, RPS15, DLG3, RPL10, RPL36A, RPS11, SHC1, RPS14, ADIPOR2, ACAT2, BDH2, RPS9, PPP2R3A, RPL30, AGAP1, RPL14, KIAA1614, ATP5F1C, NDUFA7, CEBPZ, RPS8, HSD11B2, NEO1, NDUFB9, AVPI1, PDZRN4, FASN, INSIG1, DDX21, CROT, TLL1
Column: ACEL-23-e14192-s002.xlsx-Rods-gene_short_name

Genes (147): NDUFA13, FKBP5, FABP3, CCNG1, HMGA1, RPL34, RPS3, HMGN3, RPL28, KLF9, RPL11, RPL24, RPL23A, COX8A, CIRBP, RPS15A, SLC25A6, RPS18, GJC1, RPL39, LUZP2, RPLP2, RPL18, RPL13A, GAREM2, RPL3, RPL21, RPL14, CEBPZ, RPS10, RPL32, RPS14, RPL4, HP1BP3, RPS25, HSP90AB1, UQCRB, RPS27A, ARHGEF9, RHBDL3, CTDSP2, RPS23, H1-0, CREBRF, STX1A, NDUFC2, BOC, GNG8, RPL35A, CCDC88B, NDUFA2, RPS26, GMPR, RPS6, RPS4X, TANGO6, SYBU, ATP5MG, ATP5PD, BSG, RPS13, DYNLL1, HSPA1A, HELZ2, RPS16, NDUFS5, CRY1, TOMM7, SNRPG, RPL27A, NDRG4, JADE2, RPL35, RPLP0, RPS20, NDUFA11, RPL36A, NDUFA5, SCLY, COX7B2, RPL8, PPT2, SLIRP, NDUFB4, ANKS1B, NDUFA7, DPY30, PALM2AKAP2, RPS9, COX4I1, SERINC1, LAPTM4A, CFL1, RPS28, RPL37, RPS3A, RPL6, RPS17, RPL23, MOB4, RPL30, RPL27, RPL7A, RPS15, ATP5PF, SLC4A3, EIF5, UQCRQ, RACK1, RPS19, RPS24, UQCRH, LAMP1, GUCY1A2, FYB1, RPLP1, NKIRAS1, RPL36, KLHL29, ITM2A, RPL10, TSC22D3, RPS21, RPL18A, RPL31, WBP2, DDX21, MRPL27, RPL7, RPS11, SPOCK3, NDUFB6, RPL26, RPL17, PLAAT5, SAMD12, MICOS10, ZBTB4, PCSK2, UBA52, MIF, RPS8, EEF2K, RPL22L1, RPL12, TMEM14A, RPS12
Column: ACEL-23-e14192-s002.xlsx-Amacrine-gene_short_name

Paper: PMC11320354
